Paper: PMC6330298 (part 3 of 3)
Gene lists read by software from the paper's tables and supplementary files (Rummagene). Names were converted to human gene symbols, whatever the organism studied; row order is not kept.

Column: Table_2.XLS-Common_part_1693-Gene_stable_ID
Caption: IL17F and is considered a signature transcription factor of these cells (Crome et al., **2**)  Click here for additional data file
Genes (1297): AACS, ABCC4, ABTB1, ABTB2, ACCS, ACE, ACKR3, ACO2, ACRV1, ACSL6, ACTN4, ADAMTS13, ADAMTS7, ADCY4, ADGRB1, ADGRE1, ADGRE5, ADGRL1, ADI1, ADTRP, AEBP1, AEN, AFAP1L2, AFF3, AGBL2, AGMAT, AHCY, AHI1, AHNAK, AHR, AIFM2, AIFM3, AIMP2, AK5, AKAP7, ALCAM, ALG1L2, ALOX15B, ALS2CL, ALYREF, AMD1, AMN, AMZ1, ANK2, ANKAR, ANKRD1, ANKRD24, ANKRD31, ANKRD33B, ANKRD55, ANKRD6, ANLN, ANP32E, ANTXR1, ANXA2R, ANXA5, APOBEC3B, APOBR, APOD, ARAP3, AREG, ARHGAP18, ARHGAP20, ARHGAP4, ARHGDIA, ARHGEF25, ARHGEF6, ARL6IP1, ARL8B, ARMC2, ARMH1, ARPP19, ARRB1, ARSG, ASB13, ASF1B, ASPM, ASS1, ATAD2, ATF3, ATF7IP2, ATP13A3, ATP1A1, ATP1B3, ATP2A2, ATP5F1B, ATP5MC3, ATP5PF, ATP6V0C, ATP6V1E2, ATP7A, ATP8A1, ATP8A2, ATP8B3, AURKA, AURKB, B9D2, BACC1, BATF3, BAX, BBC3, BCAR3, BCAT1, BCL2L1, BCL2L2-PABPN1, BEND5, BEX3, BHLHE40, BIN2, BIRC5, BMAL2, BRCA1, BRCA2, BRIP1, BSG, BTLA, BUB1, BUB1B, BYSL, C10orf105, C12orf57, C17orf107, C17orf67, C1GALT1C1, C1QTNF6, C1RL, C9orf40, CA6, CAB39L, CACNA1F, CACNA1H, CACNA1I, CALCOCO1, CALD1, CAMKV, CAPN5, CAPRIN1, CAPS, CARF, CARMIL1, CARNS1, CASTOR1, CATSPERE, CAV1, CAVIN3, CCDC124, CCDC150, CCDC159, CCDC184, CCDC40, CCDC47, CCDC69, CCDC92B, CCDC9B, CCL17, CCL19, CCNA2, CCNB1, CCNB2, CCNE2, CCNF, CCR2, CCR3, CCR4, CCR6, CD101, CD109, CD151, CD200, CD248, CD320, CD40LG, CD55, CD59, CD7, CD70, CD83, CDC14A, CDC20, CDC25A, CDC25B, CDC42EP1, CDC45, CDC50A, CDC6, CDCA2, CDCA3, CDCA5, CDCA8, CDH23, CDH24, CDHR1, CDK1, CDK2AP1, CDK2AP2, CDK4, CDK6, CDKN2B, CDKN3, CDNF, CDT1, CEACAM4, CEND1, CENPA, CENPE, CENPF, CENPH, CENPM, CENPN, CEP152, CFAP119, CFAP20, CFAP91, CFP, CHAC2, CHCHD2, CHDH, CHEK1, CHN1, CHRNA6, CIITA, CIMAP3, CISD2, CIT, CKAP2L, CKAP4, CKLF, CKS1B, CKS2, CLC, CLDN12, CLDN7, CLEC17A, CLEC6A, CLMB, CLPB, CLSPN, CMTM6, CMTM8, CNIH2, CNN2, CNTF, COA7, COCH, COG4, COL15A1, COL18A1, COL6A2, COPB1, COPS9, COX17, COX6A1, COX7B, COX8A, COXFA4, CPM, CPNE2, CPQ, CR2, CRADD, CREM, CRIP1, CRIP2, CRY1, CSF1, CSF2, CSPG5, CTNNAL1, CTNNB1, CTPS1, CXCL12, CXCR4, CYBC1, CYCS, CYGB, CYP1A1, CYP1B1, CYP27B1, CYSTM1, CYTH2, CYTH4, D2HGDH, DAD1, DAPK2, DAZL, DBN1, DBNDD2, DCHS1, DCT, DCTN6, DDIAS, DDIT4, DDR2, DDX21, DEF6, DENND4A, DERL3, DHFR, DHRS3, DHRS7B, DIAPH3, DIP2A, DLGAP5, DMD, DMRTC1, DMRTC1B, DNA2, DNAAF19, DNAJB9, DNAJC1, DNAJC12, DNHD1, DOHH, DONSON, DPEP2, DPH3, DPM3, DPP3, DPY19L1, DRC11, DRD2, DSEL, DTYMK, DUSP4, DYNC2I2, DYRK2, DYRK3, E2F1, E2F2, E2F3, E2F7, E2F8, EBI3, EBP, ECE2, ECEL1, ECHDC2, ECT2, EDA2R, EDAR, EDEM1, EEF1A2, EFEMP2, EIF1, EIF1B, EIF4A3, EIF4EBP1, EIF5A, EIF5A2, ELAC1, EMC7, EME1, EML1, EMP3, ENG, ENGASE, ENO1, ENO2, ENPP1, ENSA, ENTPD7, EPB41L1, EPG5, EPHA1, EPHB4, ERBB3, ERH, ERP27, ERV3-1, ERVH48-1, ESCO2, ESPL1, ESPN, ETNK2, ETV2, EVI5, EXO1, EXTL2, EZR, F2RL1, FADS2, FAH, FAM111B, FAM117A, FAM184A, FANCI, FASN, FBLN5, FBP1, FBXL17, FBXL22, FBXO39, FBXO41, FBXO44, FCGBP, FCGR2B, FCMR, FCRL3, FDX2, FDXR, FEN1, FERMT2, FEZ1, FHL3, FLNA, FLVCR2, FMC1-LUC7L2, FMNL3, FNBP1L, FNDC9, FNIP1, FOS, FOSL2, FOXM1, FOXRED2, FPGT-TNNI3K, FRMD6, FUNDC2, FXYD7, FZD2, FZD5, G0S2, G3BP2, GABARAP, GABBR1, GAD1, GADD45B, GAL3ST4, GALNT12, GALR2, GAPDH, GARNL3, GATA2, GBE1, GCNA, GCNT2, GDPD5, GEM, GFM1, GFOD1, GGH, GIMAP1-GIMAP5, GIMAP5, GINS1, GINS2, GINS3, GLB1L2, GLS, GMNN, GNG2, GNG4, GNG5, GNG7, GOLGA8M, GOT2, GP5, GPA33, GPC1, GPC2, GPC3, GPC5, GPHN, GPR146, GPR155, GPR161, GPR183, GPRIN3, GPT, GPT2, GPX4, GRAMD1B, GRB7, GRIN1, GRIN3B, GRM2, GSAP, GSDMA, GSN, GSPT1, GSTM2, GTF2IRD1, GTSE1, GTSF1L, GUCA1B, H1-0, H1-10, H1-2, H2AC13, H2AC25, H2AC8, H2AX, H2AZ2, H2BC11, H2BC12, H2BC13, H2BC4, H2BC5, H2BC9, H3-3B, H3C10, H4C8, H4C9, HACD3, HACD4, HAP1, HBS1L, HDAC2, HEG1, HELLS, HEMK2, HES1, HES4, HEXD, HFE, HIGD1A, HINT2, HIPK1, HJURP, HLA-DOA, HLA-DPB1, HLF, HMCN1, HMGB2, HMGB3, HMGCS1, HMGN3, HMGN5, HMMR, HMSD, HNRNPAB, HNRNPUL1, HOXA7, HOXB3, HROB, HS3ST1, HSF2BP, HSPA13, HSPA4, HSPA5, HSPA9, HSPD1, HSPE1, HUWE1, HYI, HYLS1, ICA1L, ICAM1, ID3, IDUA, IER5, IFT56, IFT81, IGF1, IGLON5, IGSF3, IKBIP, IL10, IL10RA, IL12RB2, IL16, IL17A, IL17F, IL21, IL22, IL23R, IL2RA, IL3, ILF2, IMPG2, INA, INCA1, INCENP, INO80C, IPO5, IQGAP3, IRX3, ITGA6, ITGAV, ITM2C, ITPR1, ITSN1, IVNS1ABP, JAG1, JUN, JUND, KANK3, KCNA2, KCNAB3, KCNH1, KCNMB4, KCNQ1, KCTD3, KDF1, KDM6B, KDM7A, KDSR, KIF11, KIF14, KIF15, KIF18A, KIF18B, KIF1A, KIF20A, KIF20B, KIF23, KIF24, KIF27, KIF2C, KIF4A, KIFC1, KLF2, KLF6, KLF9, KLHL3, KLHL34, KNL1, KPNA2, KRCC1, KRT7, KRT79, KSR1, L3MBTL1, LAGE3, LAMA3, LAMTOR5, LARP4, LASP1NB, LDHA, LDHD, LDLRAP1, LGALS9, LHFPL6, LIME1, LIMS2, LIN52, LIN9, LINGO3, LMBR1, LMNA, LMNB2, LMO7, LONP1, LPAR6, LRP11, LRRC2, LRRC45, LRRC59, LRRN2, LSM4, LSM6, LSMEM1, LTAP1, LTB4R2, LTF, LYST, LZTS3, MAD2L1, MAFG, MAGOH, MAL, MAN2B2, MANF, MAP1A, MAP2K6, MAP4K1, MAPK11, MAPK1IP1L, MAST2, MAST4, MASTL, MATK, MB21D2, MC1R, MCM10, MCM2, MCM4, MCM6, MCM7, MDK, MDM2, MED10, MEF2D, MEGF6, MELK, METAP1D, METRNL, MGA, MICALL2, MIEN1, MKI67, MKX, MMP25, MMP28, MMRN2, MOK, MORN2, MPDU1, MRC2, MROH6, MRPL12, MRPL51, MRPS6, MS4A14, MSL3, MT1F, MT1G, MT2A, MTCL1, MTCL2, MTHFD1, MTSS1, MTSS2, MXD4, MXRA8, MYADM, MYBL2, MYC, MYL5, MYL6, MYLK2, MYO10, MYO1D, MYO1G, MYO7B, MYOM1, MZT1, NABP1, NAXE, NBDY, NCAPG, NCAPG2, NCR3LG1, NCS1, NDC80, NDFIP1, NDFIP2, NDRG2, NDUFA1, NDUFA13, NDUFAF8, NECTIN3, NEIL2, NEIL3, NEK11, NEK2, NEMP1, NEU1, NFE2L1, NFKB1, NFKB2, NFKBIB, NHLRC3, NKD2, NKX3-1, NLRC3, NLRP1, NME1, NME1-NME2, NMRK1, NMT2, NOD1, NOG, NOM1, NOP56, NOS3, NOXA1, NPAS2, NPR2, NPTX1, NR1I2, NR4A2, NR4A3, NR6A1, NRIP3, NSUN6, NT5E, NTRK2, NTSR1, NUDT15, NUDT16, NUF2, NUSAP1, NUTF2, NWD2, OCM, ODAD4, ODC1, OLFM2, OPN3, OPRL1, OR52N4, ORC1, ORC6, ORMDL2, OTUD7A, PABPC1L, PAICS, PAQR6, PARVG, PATL2, PBK, PBRM1, PCBP4, PCNA, PCP2, PCYOX1L, PDE4DIP, PDE6G, PDE7A, PDE9A, PDGFA, PDK1, PDLIM1, PECAM1, PELP1, PFN1, PGAM1, PGK1, PGRMC1, PHF5A, PHGDH, PHLDA2, PHLDA3, PHPT1, PIGU, PIK3IP1, PIM3, PIMREG, PJVK, PKM, PKMYT1, PLAAT4, PLAGL2, PLCH2, PLEK2, PLEKHG1, PLEKHG4, PLEKHO1, PLIN4, PLK1, PLK4, PLP2, PLPP1, PLPPR2, PLS1, PMAIP1, PNP, POC1A, POLD4, POLR2E, POLR2K, POLR2L, POMP, POMT2, PPFIBP1, PPIA, PPIL1, PPM1N, PPP1CB, PPP1R15A, PPP1R15B, PPP1R3F, PPP2CA, PRAG1, PRC1, PRDX1, PRDX4, PRDX5, PRLR, PRMT1, PRMT2, PRPF19, PRR11, PRSS56, PRTFDC1, PRXL2C, PSENEN, PSMB2, PSMC3, PSMC3IP, PSMD8, PSMD9, PTGER4, PTGFRN, PTGS2, PTK7, PTP4A1, PTPN6, PTPRF, PTPRN2, PTS, PWWP3A, QPCTL, RAB10, RAB11FIP1, RAB15, RAB1B, RAB23, RAB37, RAB3D, RAB43, RACGAP1, RAD51, RAD51AP1, RAD54L, RALA, RAMP1, RANGAP1, RAPGEF4, RAPGEF6, RAPH1, RASA3, RASGRF2, RASGRP2, RASGRP4, RBBP8, RBL1, RBM20, RBPJ, RBX1, RCC1, RCSD1, RDH10, REXO5, RGCC, RGS10, RGS16, RGS2, RGS6, RHBDL1, RHBDL3, RIMBP3, RIN3, RNASEK, RNF145, RNF157, RNF166, RNF175, RNF212, ROBO3, ROM1, ROMO1, RPL10A, RPL12, RPL3, RPN1, RPRD1B, RPS15A, RPS27L, RPS6KA2, RRAD, RRM1, RRM2, RTL10, RUFY4, RUMY1, RUMY2, RUMY3, RUMY4, RUNDC3A, S100A11, S100Z, SAC3D1, SAPCD2, SATB1, SBK1, SCAMP3, SCAMP4, SCAMP5, SCARA5, SCARB1, SCML2, SCML4, SCNN1D, SDC4, SDK2, SEC14L1, SEC61B, SEC61G, SELENOH, SELENOI, SELENOK, SELENON, SELENOT, SEPTIN11, SERPINB9, SF3B4, SGCB, SGK2, SGO1, SH2D2A, SH3RF3, SH3YL1, SHCBP1, SHMT2, SIAH3, SIGIRR, SIPA1, SIRPG, SKA1, SKA2, SKA3, SLC12A2, SLC12A9, SLC16A1, SLC16A6, SLC19A2, SLC1A5, SLC20A1, SLC25A13, SLC25A28, SLC25A34, SLC25A45, SLC25A5, SLC26A7, SLC27A1, SLC29A1, SLC2A13, SLC2A4RG, SLC35A2, SLC35D1, SLC38A1, SLC38A2, SLC39A1, SLC39A14, SLC3A2, SLC43A1, SLC43A3, SLC7A1, SLC8A3, SLC8B1, SLC9A9, SLFN12L, SMARCA1, SMARCA2, SMARCD3, SMC1A, SMC2, SMC4, SMG5, SMG9, SMIM10L2A, SMIM30, SMIM5, SMTN, SNAPC1, SNRPB, SNRPD1, SNRPG, SNX12, SORBS3, SOX12, SOX4, SPA17, SPAG1, SPAG5, SPAG7, SPATA18, SPATA31H1, SPC24, SPIN3, SPMIP4, SPON1, SPTBN2, SQLE, SQSTM1, SRGAP2B, SRGAP3, SRPK3, SRPRA, SSH3, ST6GAL1, ST6GALNAC3, ST8SIA1, STAC3, STAG3, STARD5, STAT3, STAT4, STIL, STIP1, STMN3, STRC, STT3A, SULT1A1, SULT1B1, SUOX, SURF4, SUSD3, SUSD4, SV2C, SYNE4, SYTL1, SYTL3, TAF1A, TAF6L, TAGLN2, TBC1D26, TBC1D31, TBC1D8, TBXA2R, TC2N, TEDC1, TEDC2, TENM1, TERF2IP, TERT, TESC, TEX30, TEX48, TFRC, TGFB1, TGFBR2, TGM5, THBS1, THEM4, THG1L, THRA, TIAM2, TICRR, TIGAR, TIMELESS, TIMM10, TIMM17A, TIMP1, TK1, TLCD1, TM9SF1, TMA7, TMBIM6, TMED1, TMEM108, TMEM178B, TMEM184A, TMEM201, TMEM204, TMEM208, TMEM225B, TMEM237, TMEM242, TMEM272, TMEM50A, TMEM67, TMEM8B, TMEM97, TMIE, TMPRSS13, TNC, TNFAIP3, TNFRSF10B, TNFRSF12A, TNFRSF13B, TNFRSF18, TNFRSF25, TNFRSF4, TNFRSF8, TNFRSF9, TNFSF15, TNFSF4, TNK1, TOB1, TOP2A, TOR3A, TOX2, TP73, TPP1, TPPP, TPTEP2-CSNK1E, TPX2, TRAF1, TRAF4, TRAF5, TRAIP, TRIAP1, TRIB2, TRIM17, TRIM28, TRIM6, TRIP10, TRIP13, TRMT112, TROAP, TSC22D3, TSPAN11, TSPAN32, TSPAN33, TSPOAP1, TTC39B, TTF2, TTI2, TTK, TTLL3, TUBA1A, TUBA1B, TUBA1C, TUBB1, TUBB4B, TUBG1, TWIST1, TXK, TYMS, UBAP2L, UBASH3B, UBB, UBE2A, UBE2C, UBE2M, UBE2QL1, UBE2S, UBE2T, UBR3, UBXN10, UCK2, UHRF1, ULBP1, ULBP2, ULK2, UNC93B1, UQCRQ, USP12, USP31, UTP11, VAMP5, VANGL2, VCAM1, VCP, VDAC1, VDR, VIM, VLDLR, VMAC, VMO1, VNN2, VPS9D1, VSIG2, VSIR, VWA5A, WARS2, WBP11, WDR47, WDR54, WDR62, WDR88, WNT10B, WSB1, XIRP1, YBEY, YBX1, YBX3, YIPF6, YRDC, YWHAE, YWHAG, ZBED2, ZBTB10, ZBTB11, ZBTB14, ZBTB21, ZBTB42, ZBTB46, ZCCHC18, ZDHHC11B, ZFP69, ZFP90, ZMAT1, ZNF101, ZNF135, ZNF177, ZNF239, ZNF251, ZNF285, ZNF362, ZNF367, ZNF404, ZNF460, ZNF469, ZNF470, ZNF483, ZNF497, ZNF547, ZNF572, ZNF575, ZNF585B, ZNF641, ZNF662, ZNF665, ZNF695, ZNF704, ZNF717, ZNF83, ZNF846, ZNF853, ZNF883, ZNRF1, ZSCAN5A, ZWINT, ZYX

Column: Table_2.XLS-Common_part_1693-Gene_name
Caption: IL17F and is considered a signature transcription factor of these cells (Crome et al., **2**)  Click here for additional data file
Genes (1310): AACS, ABCC4, ABTB1, ABTB2, ACCS, ACE, ACKR3, ACO2, ACRV1, ACSL6, ACTN4, ADAMTS13, ADAMTS7, ADCY4, ADGRB1, ADGRE1, ADGRE5, ADGRL1, ADI1, ADTRP, AEBP1, AEN, AFAP1L2, AFF3, AGBL2, AGMAT, AHCY, AHI1, AHNAK, AHR, AIFM2, AIFM3, AIMP2, AK5, AK6, AKAP7, ALCAM, ALG1L2, ALOX15B, ALS2CL, ALYREF, AMD1, AMN, AMZ1, ANK2, ANKAR, ANKRD1, ANKRD24, ANKRD31, ANKRD33B, ANKRD55, ANKRD6, ANLN, ANP32E, ANTXR1, ANXA2R, ANXA5, APBA2, APOBEC3B, APOBR, APOD, ARAP3, AREG, ARHGAP18, ARHGAP20, ARHGAP4, ARHGDIA, ARHGEF25, ARHGEF6, ARL6IP1, ARL8B, ARMC2, ARMH1, ARPP19, ARRB1, ARSG, ASB13, ASF1B, ASPM, ASS1, ATAD2, ATF3, ATF7IP2, ATP13A3, ATP1A1, ATP1B3, ATP2A2, ATP5F1B, ATP5MC3, ATP5PF, ATP6V0C, ATP6V1E2, ATP7A, ATP8A1, ATP8A2, ATP8B3, AURKA, AURKB, B9D2, BACC1, BATF3, BAX, BBC3, BCAR3, BCAT1, BCL2L1, BCL2L2-PABPN1, BEND5, BEX3, BHLHE40, BIN2, BIRC5, BMAL2, BRCA1, BRCA2, BRIP1, BSG, BTLA, BUB1, BUB1B, BYSL, C10orf105, C12orf57, C17orf107, C17orf67, C1GALT1C1, C1QTNF6, C1RL, C9orf40, CA6, CAB39L, CACNA1F, CACNA1H, CACNA1I, CALCOCO1, CALD1, CAMKV, CAPN5, CAPRIN1, CAPS, CARF, CARMIL1, CARNS1, CASTOR1, CATSPERE, CAV1, CAVIN3, CCDC124, CCDC150, CCDC159, CCDC184, CCDC40, CCDC47, CCDC69, CCDC9B, CCL17, CCL19, CCNA2, CCNB1, CCNB2, CCNE2, CCNF, CCR2, CCR3, CCR4, CCR6, CD101, CD109, CD151, CD200, CD248, CD320, CD40LG, CD55, CD59, CD7, CD70, CD83, CDC14A, CDC20, CDC25A, CDC25B, CDC42EP1, CDC45, CDC50A, CDC6, CDCA2, CDCA3, CDCA5, CDCA8, CDH23, CDH24, CDHR1, CDK1, CDK2AP1, CDK2AP2, CDK4, CDK6, CDKN2B, CDKN3, CDNF, CDT1, CEACAM4, CEND1, CENPA, CENPE, CENPF, CENPH, CENPM, CENPN, CEP152, CFAP119, CFAP20, CFAP91, CFP, CHAC2, CHCHD2, CHDH, CHEK1, CHN1, CHRNA6, CIITA, CIMAP3, CISD2, CIT, CKAP2L, CKAP4, CKLF, CKS1B, CKS2, CLC, CLDN12, CLDN7, CLEC17A, CLEC6A, CLMB, CLPB, CLSPN, CMTM6, CMTM8, CNIH2, CNN2, CNTF, COA7, COCH, COG4, COL15A1, COL18A1, COL6A2, COPB1, COPS9, COX17, COX6A1, COX7B, COX8A, COXFA4, CPM, CPNE2, CPQ, CR2, CRADD, CREM, CRIP1, CRIP2, CRY1, CSF1, CSF2, CSPG5, CTNNAL1, CTNNB1, CTPS1, CXCL12, CXCR4, CYBC1, CYCS, CYGB, CYP1A1, CYP1B1, CYP27B1, CYP2D6, CYSTM1, CYTH2, CYTH4, D2HGDH, DAD1, DAPK2, DAZL, DBN1, DBNDD2, DCHS1, DCT, DCTN6, DDAH2, DDIAS, DDIT4, DDR2, DDX21, DEF6, DENND4A, DERL3, DHFR, DHRS3, DHRS7B, DHX16, DIAPH3, DIP2A, DLGAP5, DMD, DMRTC1, DMRTC1B, DNA2, DNAAF19, DNAJB9, DNAJC1, DNAJC12, DNHD1, DOHH, DONSON, DPEP2, DPH3, DPM3, DPP3, DPY19L1, DRC11, DRD2, DSEL, DTYMK, DUSP4, DYNC2I2, DYRK2, DYRK3, E2F1, E2F2, E2F3, E2F7, E2F8, EBI3, EBP, ECE2, ECEL1, ECHDC2, ECT2, EDA2R, EDAR, EDEM1, EEF1A2, EFEMP2, EIF1, EIF1B, EIF4A3, EIF4EBP1, EIF5A, EIF5A2, ELAC1, EMC7, EME1, EML1, EMP3, ENG, ENGASE, ENO1, ENO2, ENPP1, ENSA, ENTPD7, EPB41L1, EPG5, EPHA1, EPHB4, ERBB3, ERH, ERP27, ERV3-1, ERVH48-1, ESCO2, ESPL1, ESPN, ETNK2, ETV2, EVI5, EXO1, EXTL2, EZR, F2RL1, FADS2, FAH, FAM111B, FAM117A, FAM184A, FANCI, FASN, FBLN5, FBP1, FBXL17, FBXL22, FBXO39, FBXO41, FBXO44, FCGBP, FCGR2B, FCMR, FCRL3, FDX2, FDXR, FEN1, FERMT2, FEZ1, FHL3, FLNA, FLVCR2, FMC1-LUC7L2, FMNL3, FNBP1L, FNDC9, FNIP1, FOS, FOSL2, FOXM1, FOXRED2, FPGT-TNNI3K, FRMD6, FUNDC2, FXYD7, FZD2, FZD5, G0S2, G3BP2, GABARAP, GABBR1, GAD1, GADD45B, GAL3ST4, GALNT12, GALR2, GAPDH, GARNL3, GATA2, GBE1, GCNA, GCNT2, GDPD5, GEM, GFM1, GFOD1, GGH, GIMAP1-GIMAP5, GIMAP5, GINS1, GINS2, GINS3, GLB1L2, GLS, GMNN, GNG2, GNG4, GNG5, GNG7, GOLGA8M, GOT2, GP5, GPA33, GPC1, GPC2, GPC3, GPC5, GPHN, GPR146, GPR155, GPR161, GPR183, GPRIN3, GPT, GPT2, GPX4, GRAMD1B, GRB7, GRIN1, GRIN3B, GRM2, GSAP, GSDMA, GSN, GSPT1, GSTM2, GTF2IRD1, GTSE1, GTSF1L, GUCA1B, H1-0, H1-10, H1-2, H2AC13, H2AC19, H2AC25, H2AC8, H2AX, H2AZ2, H2BC11, H2BC12, H2BC13, H2BC5, H2BC9, H3-3B, H3C10, H3C4, H4C8, H4C9, HACD3, HACD4, HAP1, HBS1L, HDAC2, HEG1, HELLS, HEMK2, HES1, HES4, HEXD, HFE, HIGD1A, HINT2, HIPK1, HJURP, HLA-DMA, HLA-DMB, HLA-DOA, HLA-DPB1, HLF, HMCN1, HMGB2, HMGB3, HMGCS1, HMGN3, HMGN5, HMMR, HMSD, HNRNPAB, HNRNPUL1, HOXA7, HOXB3, HROB, HS3ST1, HSF2BP, HSPA13, HSPA4, HSPA5, HSPA9, HSPD1, HSPE1, HUWE1, HYI, HYLS1, ICA1L, ICAM1, ID3, IDUA, IER5, IFT56, IFT81, IGF1, IGLON5, IGSF3, IKBIP, IL10, IL10RA, IL12RB2, IL16, IL17A, IL17F, IL21, IL22, IL23R, IL2RA, IL3, ILF2, IMPG2, INA, INCA1, INCENP, INO80C, IPO5, IQGAP3, IRX3, ITGA6, ITGAV, ITM2C, ITPR1, ITSN1, IVNS1ABP, JAG1, JUN, JUND, KANK3, KCNA2, KCNA3, KCNAB3, KCNH1, KCNMB4, KCNQ1, KCTD3, KDF1, KDM6B, KDM7A, KDSR, KIF11, KIF14, KIF15, KIF18A, KIF18B, KIF1A, KIF20A, KIF20B, KIF23, KIF24, KIF27, KIF2C, KIF4A, KIFC1, KLF2, KLF6, KLF9, KLHL3, KLHL34, KNL1, KPNA2, KRCC1, KRT7, KRT79, KSR1, L3MBTL1, LAGE3, LAMA3, LAMTOR5, LARP4, LASP1NB, LDHA, LDHD, LDLRAP1, LGALS9, LHFPL6, LIME1, LIMS2, LIN52, LIN9, LINGO3, LMBR1, LMNA, LMNB2, LMNTD2, LMO7, LONP1, LPAR6, LRP11, LRRC2, LRRC45, LRRC59, LRRN2, LSM4, LSM6, LSMEM1, LTAP1, LTB4R2, LTF, LYST, LZTS3, MAD2L1, MAFG, MAGOH, MAL, MAN2B2, MANF, MAP1A, MAP2K6, MAP4K1, MAPK11, MAPK1IP1L, MAST2, MAST4, MASTL, MATK, MB21D2, MC1R, MCM10, MCM2, MCM4, MCM6, MCM7, MDK, MDM2, MED10, MEF2D, MEGF6, MELK, METAP1D, METRNL, MGA, MICALL2, MIEN1, MKI67, MKX, MMP25, MMP28, MMRN2, MOK, MORN2, MPDU1, MRC2, MROH6, MRPL12, MRPL51, MRPS6, MS4A14, MSL3, MT-CO1, MT-ND3, MT1F, MT1G, MT2A, MTCL1, MTCL2, MTHFD1, MTSS1, MTSS2, MXD4, MXRA8, MYADM, MYBL2, MYC, MYL5, MYL6, MYLK2, MYO10, MYO1D, MYO1G, MYO7B, MYOM1, MZT1, NABP1, NAXE, NBDY, NCAPG, NCAPG2, NCOR2, NCR3LG1, NCS1, NDC80, NDFIP1, NDFIP2, NDRG2, NDUFA1, NDUFA13, NDUFAF8, NECTIN3, NEIL2, NEIL3, NEK11, NEK2, NEMP1, NEU1, NFE2L1, NFKB1, NFKB2, NFKBIB, NHLRC3, NKD2, NKX3-1, NLRC3, NLRP1, NME1, NME1-NME2, NMRK1, NMT2, NOD1, NOG, NOM1, NOP56, NOS3, NOXA1, NPAS2, NPR2, NPTX1, NR1I2, NR4A2, NR4A3, NR6A1, NRIP3, NSUN6, NT5E, NTRK2, NTSR1, NUDT15, NUDT16, NUF2, NUSAP1, NUTF2, NWD2, OCM, ODAD4, ODC1, OLFM2, OPN3, OPRL1, OR52N4, ORC1, ORC6, ORMDL2, OTUD7A, PABPC1L, PAICS, PALM2AKAP2, PAQR6, PARVG, PATL2, PBK, PBRM1, PCBP4, PCNA, PCP2, PCYOX1L, PDE4DIP, PDE6G, PDE7A, PDE9A, PDGFA, PDK1, PDLIM1, PECAM1, PELP1, PFN1, PGAM1, PGK1, PGRMC1, PHF5A, PHGDH, PHLDA2, PHLDA3, PHPT1, PIGU, PIK3IP1, PIM3, PIMREG, PJVK, PKM, PKMYT1, PLAAT4, PLAGL2, PLCH2, PLEK2, PLEKHG1, PLEKHG4, PLEKHO1, PLIN4, PLK1, PLK4, PLP2, PLPP1, PLPPR2, PLS1, PMAIP1, PNP, POC1A, POLD4, POLR2E, POLR2K, POLR2L, POMP, POMT2, PPFIBP1, PPIA, PPIL1, PPM1N, PPP1CB, PPP1R15A, PPP1R15B, PPP1R3F, PPP2CA, PRAG1, PRC1, PRDX1, PRDX4, PRDX5, PRLR, PRMT1, PRMT2, PRPF19, PRR11, PRSS56, PRTFDC1, PRXL2C, PSENEN, PSMB2, PSMC3, PSMC3IP, PSMD8, PSMD9, PTGER4, PTGFRN, PTGS2, PTK7, PTP4A1, PTPN6, PTPRF, PTPRN2, PTS, QPCTL, RAB10, RAB11FIP1, RAB15, RAB1B, RAB23, RAB37, RAB3D, RAB43, RACGAP1, RAD51, RAD51AP1, RAD54L, RALA, RAMP1, RANGAP1, RAPGEF4, RAPGEF6, RAPH1, RASA3, RASGRF2, RASGRP2, RASGRP4, RBBP8, RBL1, RBM20, RBPJ, RBX1, RCC1, RCSD1, RDH10, RGCC, RGL2, RGS10, RGS16, RGS2, RGS6, RHBDL1, RHBDL3, RIMBP3, RIN3, RNASEK, RNF145, RNF157, RNF166, RNF175, RNF212, ROBO3, ROM1, ROMO1, RPL10A, RPL12, RPL3, RPN1, RPRD1B, RPS15A, RPS27L, RPS6KA2, RRAD, RRM1, RRM2, RTL10, RUFY4, RUMY1, RUMY2, RUMY3, RUMY4, RUNDC3A, S100A11, S100Z, SAC3D1, SAPCD2, SATB1, SBK1, SCAMP3, SCAMP4, SCAMP5, SCARA5, SCARB1, SCML2, SCML4, SCNN1D, SDC4, SDK2, SEC14L1, SEC61B, SEC61G, SELENOH, SELENOI, SELENOK, SELENON, SELENOT, SEPTIN11, SERPINB9, SF3B4, SGCB, SGK2, SGO1, SH2D2A, SH3RF3, SH3YL1, SHCBP1, SHMT2, SIAH3, SIGIRR, SINHCAF, SIPA1, SIRPG, SKA1, SKA2, SKA3, SLC12A2, SLC12A9, SLC16A1, SLC16A6, SLC19A2, SLC1A5, SLC20A1, SLC25A13, SLC25A28, SLC25A34, SLC25A45, SLC25A5, SLC26A7, SLC27A1, SLC29A1, SLC2A13, SLC2A4RG, SLC35A2, SLC35D1, SLC38A1, SLC38A2, SLC39A1, SLC39A14, SLC3A2, SLC43A1, SLC43A3, SLC7A1, SLC8A3, SLC8B1, SLC9A9, SLFN12L, SMARCA1, SMARCA2, SMARCD3, SMC1A, SMC2, SMC4, SMG5, SMG9, SMIM10L2A, SMIM30, SMIM5, SMTN, SNAPC1, SNRPB, SNRPD1, SNRPG, SNX12, SORBS3, SOX12, SOX4, SPA17, SPAG1, SPAG5, SPAG7, SPATA18, SPATA31H1, SPC24, SPC25, SPIN3, SPMIP4, SPON1, SPTBN2, SQLE, SQSTM1, SRGAP2B, SRGAP3, SRPK3, SRPRA, SSH3, ST6GAL1, ST6GALNAC3, ST8SIA1, STAC3, STAG3, STARD5, STAT3, STAT4, STIL, STIP1, STMN3, STRC, STT3A, SULT1A1, SULT1B1, SUOX, SURF4, SUSD3, SUSD4, SV2C, SYNE4, SYTL1, SYTL3, TAF1A, TAF6L, TAGLN2, TBC1D26, TBC1D31, TBC1D8, TBXA2R, TC2N, TEDC1, TEDC2, TENM1, TERF2IP, TERT, TESC, TEX30, TFRC, TGFB1, TGFBR2, TGM5, THBS1, THEM4, THG1L, THRA, TIAM2, TICRR, TIGAR, TIMELESS, TIMM10, TIMM17A, TIMP1, TK1, TLCD1, TM9SF1, TMA7, TMBIM6, TMED1, TMEM108, TMEM178B, TMEM184A, TMEM201, TMEM204, TMEM208, TMEM225B, TMEM237, TMEM242, TMEM272, TMEM50A, TMEM67, TMEM8B, TMEM97, TMIE, TMPRSS13, TNC, TNFAIP3, TNFRSF10B, TNFRSF12A, TNFRSF13B, TNFRSF18, TNFRSF25, TNFRSF4, TNFRSF8, TNFRSF9, TNFSF15, TNFSF4, TNK1, TOB1, TOP2A, TOR3A, TOX2, TP73, TPP1, TPPP, TPX2, TRAF1, TRAF4, TRAF5, TRAIP, TRIAP1, TRIB2, TRIM17, TRIM28, TRIM6, TRIP10, TRIP13, TRMT112, TROAP, TSC22D3, TSPAN11, TSPAN32, TSPAN33, TSPOAP1, TTC39B, TTF2, TTI2, TTK, TTLL3, TUBA1A, TUBA1B, TUBA1C, TUBB1, TUBB4B, TUBG1, TWIST1, TXK, TYMS, UBAP2L, UBASH3B, UBB, UBE2A, UBE2C, UBE2M, UBE2QL1, UBE2S, UBE2T, UBR3, UBXN10, UCK2, UHRF1, ULBP1, ULBP2, ULK2, UNC93B1, UQCRQ, USP12, USP31, UTP11, VAMP5, VANGL2, VCAM1, VCP, VDAC1, VDR, VIM, VLDLR, VMAC, VMO1, VNN2, VPS9D1, VSIG2, VSIR, VWA5A, WARS2, WBP11, WDR47, WDR54, WDR62, WDR88, WNT10B, WSB1, XIRP1, YBEY, YBX1, YBX3, YIPF6, YRDC, YWHAE, YWHAG, ZBED2, ZBTB10, ZBTB11, ZBTB14, ZBTB21, ZBTB42, ZBTB46, ZCCHC18, ZDHHC11B, ZFP69, ZFP90, ZMAT1, ZNF101, ZNF117, ZNF135, ZNF177, ZNF239, ZNF251, ZNF285, ZNF362, ZNF367, ZNF404, ZNF460, ZNF469, ZNF470, ZNF483, ZNF497, ZNF547, ZNF572, ZNF575, ZNF585B, ZNF641, ZNF662, ZNF665, ZNF695, ZNF704, ZNF717, ZNF83, ZNF846, ZNF853, ZNF883, ZNRF1, ZSCAN5A, ZWINT, ZYX
